Paper: PMC3918453
Gene lists read by software from the paper's tables and supplementary files (Rummagene). Names were converted to human gene symbols, whatever the organism studied; row order is not kept.

Column: NIHMS512974-supplement-3.xlsx-S4-miRNA-mRNA-Symbol
Caption: the expression of predicted target exons in a highly connected network (P<0.001, Fig. 1d, **Table S4**)
Genes (412): TSPAN15, ZNF516, P4HA2, SMARCC1, MBNL3, TP53INP2, RAB13, FLI1, BHLHE41, RHOA, PNKD, SCARB1, HDAC4, YPEL2, MPP7, SRSF6, SLC5A3, HTT, CCL20, SOCS3, MYRF, MLLT3, CCDC6, SDC4, LPIN2, LAMC1, NXF1, STX16, ADGRA3, USP45, POGZ, PMEPA1, HNF4G, TTN, ORAI3, SPTLC2, PTPRJ, SYVN1, ZNF629, RNF185, CLMB, SNX16, ABI2, PPP3R1, TRAPPC6B, CCL22, RNF144B, ELL2, DENND1B, CASZ1, PIK3AP1, TTC39A, IL6R, PRDM1, TMEM170B, IL2RA, SIDT1, SAMD4A, USP46, HBP1, PIP4K2B, KCNA1, ZNF697, NFATC3, ST3GAL1, CLASP1, WIPF1, DAZAP2, PFDN6, IRAK2, RNF125, DCUN1D5, HOMER2, BET1L, MYRIP, FAM107B, IL10, IGF1R, SORT1, ROCK1, SP1, SGMS2, SLIT1, SNX30, BACH1, TP53INP1, PTEN, CNOT6L, FUT4, RASAL2, VIM, SLC12A2, SPATA18, KDM7A, AMOTL1, NAA50, DENND5B, LATS1, MEX3C, AKAP7, FLRT3, RARG, GLIS3, JAZF1, KCNQ1, JUNB, DAAM2, TLE3, MAP1LC3B, PDCD4, PDE4D, TRAFD1, SNPH, TBC1D14, MEF2D, HNF1B, KLHL15, MSL2, BAG5, PLPP3, TMOD1, JAK2, CREB5, RCC2, ATP8A1, AHR, AKAP6, ZBTB18, PURB, SMAD4, SSX2IP, TRIM44, MOV10, TLE4, SNX29, PRNP, PDS5A, AQP3, PBX3, OTUD7B, YPEL5, PEAK1, DDN, SORL1, LPP, MEIS2, CDK19, S1PR2, KLF5, PM20D2, RAP2B, ARL4C, PI4K2A, ZEB2, PRKCD, KLF6, RMND5A, ATP1B1, SENP5, DAG1, UBN2, ENC1, KREMEN1, RPS6KA1, MID1IP1, TXNIP, HNRNPA3, EGR2, IRAK1, UNKL, SESN2, TNFRSF11B, DLL1, RFFL, ADO, ARHGAP31, KLF12, SREK1, INPP5B, MYBL1, ZFP36L1, MBOAT2, SLC2A13, NOL4, DLGAP1, PHLDA1, ZNRF1, AP3M1, TMEM178B, NFIB, PTPRN2, RAB1A, USP3, CNKSR3, MTPN, PFN2, EIF2S1, GAS7, ITGB3, IPO9, XYLT1, ZNF148, INPP4A, ARL8B, USP13, JPH4, CD47, RASSF4, LDLRAP1, PRKCB, BCL11A, IGDCC4, DCP2, ZBTB43, ST3GAL6, ZBTB33, GCNT1, SHOX2, RBM33, PGCKA1, RASGEF1A, SRSF7, ZHX3, DDX3X, FAM13A, DHX40, NFATC1, CD274, SH3RF3, RNF169, UBE2R2, LYSMD2, KIAA1549L, LHFPL2, GLDC, HIPK2, PAN3, CRIM1, ETS1, MTA2, YTHDC1, FLOT2, E2F7, AP4E1, INPP5A, DHDDS, SIDT2, AXIN2, C1orf21, IKZF2, SHROOM3, DHRS13, NSMF, TIPARP, POU2F2, PLAU, SLC7A6OS, CPOX, GRAMD4, THRA, PPP1R18, TBC1D10B, CBX7, OXR1, ADCY6, TAF1, ACVR1B, MARCKS, CTNND1, TESK2, NEK7, KCTD12, MXD4, UBL3, TNRC6C, TANC1, S100PBP, EPN2, LCOR, TOMM20, PGP, SOS1, CPNE8, ARHGEF12, MGAT3, KLHL6, RBMS1, EFR3A, REPS2, CHMP1B, KIF3B, ZMYND11, GAB1, CEP41, PAK2, DUSP7, FBXL17, RARA, RAB3IP, PLXNC1, ASCL1, KPNA1, GCNT2, DYRK2, RAD23A, YTHDF2, CDC14B, CLTC, ATP6V1C1, GID4, SHISA5, PRKCA, ARHGAP19, NR3C1, SEC61A2, RUNX2, TERF1, SZRD1, KIF21A, MTTP, SLC4A4, PRICKLE2, TP53, SLC35E1, RBM47, PPP3CA, PON2, ATP8B1, BHLHE22, FHIP1A, DCBLD2, CIT, NCALD, ABTB2, TMEM200B, KLF3, UVRAG, PITPNM2, CASK, MRPL30, TMTC1, PISD, YAF2, PLEKHB2, LEF1, KCTD10, PHLDB2, MLXIP, PFKM, PIM1, CNR1, TNFRSF21, RGL1, RASGRP1, CSAD, ERLIN1, ZNF831, DOCK9, CCNYL1, BICDL1, EGR3, GATAD2B, PRUNE1, LMNA, LRP12, MPRIP, SMARCAD1, FBXO22, BAIAP2L1, SSBP2, JADE2, PCSK6, RUNX1, CEP85L, FOXO3, BCAT1, LEMD3, TSC22D3, PTGR3, PRKCE, FAF2, DCAF7, IRF2BP2, KDM5A, INKA2, HOXB3, CDKN2D, SGCB, TENT4B, FOXP1, MBTD1, TMEM109, ZNF395, KCNK1, CUX1, MTMR3, RHEB, AMMECR1, ITGA3, RICTOR, MAPKBP1, RP2, SEC23A, NFYA, AFAP1L2, NEDD4, SPART, BEND3, E2F5, CRTC3, MLLT6, NCOA1

Column: NIHMS512974-supplement-3.xlsx-S5-GWAS-eQTL_GENE_NAME
Caption: the expression of predicted target exons in a highly connected network (P<0.001, Fig. 1d, **Table S4**)
Genes (77): RAD51C, ILRUN, LIN52, SUOX, ERAP1, GLT8D1, EMC1, MCM8, ZPBP2, SFMBT1, TFCP2, FKRP, ATP5MC2, GRM8, CCDC88B, RAB4B, RNASET2, STAT6, NOAZFP, ZNF341, TMEM258, CTSB, SUPT3H, DNM3, IL18R1, EDEM2, LMAN2L, CLCN6, TNFSF11, FADS1, C9orf72, TSFM, GPATCH2L, CEP43, ACP2, PROCR, SLC22A5, PKNOX1, HROB, GNA12, ZFP90, PTCH1, ZFAT, CSK, MNT, MMAB, DDX42, TTC3, PRPSAP2, TECPR1, RASGRP3, CST3, ACHE, ORMDL3, CTSH, CARD9, SCMH1, SKAP2, SCO2, PCSK7, UBASH3A, ADAM19, LDAH, TP53INP1, ICAM4, MTCH2, ABHD8, NR1H3, TMEM50A, RAB29, BLK, HACD3, HOXB2, NPC1, LIG3, DGKD, NT5DC2
